Source: Rummagene, which extracts columns of genes from supplementary tables. Genes are given as human symbols even where the study used another organism, and not in the table's order.

Genes (8): APOF CTSD CXCR5 FGF12 HSPA1A LGALS4 PTGER2 TP63
Column: 41598_2024_75270_MOESM1_ESM.docx-0-Gene_symbol

Paper: PMC11489786
